Paper: PMC12139101
Gene lists read by software from the paper's tables and supplementary files (Rummagene). Names were converted to human gene symbols, whatever the organism studied; row order is not kept.

Column: 13059_2025_3627_MOESM2_ESM.xlsx-aMut_K_vs_aWT_K_sorted-GeneSymbol
Genes (1942): AAAS, AAR2, AATF, ABCB10, ABCD3, ABCF1, ABCF2, ABL1, ABT1, ACAD9, ACIN1, ACSL3, ACTL6A, ACTN4, ADAR, ADCY3, ADD1, ADD2, ADD3, ADNP, ADNP2, AFDN, AFF1, AFF4, AFG2A, AFG2B, AFG3L2, AGK, AGPAT5, AGPS, AHCTF1, AHDC1, AHNAK, AIFM1, AKAP1, AKAP17A, AKAP8, AKAP8L, AKAP9, ALDH18A1, ALG3, ALKBH5, ALMS1, ALYREF, ANAPC1, ANAPC10, ANAPC2, ANAPC5, ANAPC7, ANKRD11, ANLN, AP1B1, AP1M1, AP2A1, AP2B1, AP2M1, AP3D1, AP3M1, API5, APOBEC3B, APOBEC3C, APOOL, APTX, AQR, ARF4, ARFIP1, ARHGAP11A, ARHGAP19, ARHGAP21, ARHGEF2, ARID1A, ARID1B, ARID2, ARID4B, ARL1, ARMCX3, ASCC3, ASF1A, ASPH, ASXL2, ATAD1, ATAD2, ATAD2B, ATAD3A, ATAD3B, ATAD5, ATIC, ATP1A1, ATP2A2, ATP5F1A, ATP5F1B, ATP5F1C, ATP5F1D, ATP5ME, ATP5MF, ATP5MG, ATP5PB, ATP5PD, ATP5PO, ATRX, ATXN2L, AUP1, AURKB, B3GALT6, B4GALT7, BAG2, BANF1, BAP1, BARD1, BAZ1A, BAZ1B, BAZ2A, BCAP31, BCAS2, BCL7A, BCL7C, BCLAF1, BCOR, BCR, BIRC5, BLM, BMI1, BMP2K, BMS1, BOP1, BPIFB1, BPTF, BRD2, BRD3, BRD4, BRD7, BRD9, BRI3BP, BRIX1, BRMS1, BRPF1, BRWD1, BTK, BUB3, BUD13, BUD31, BYSL, C11orf98, C18orf21, C19orf47, C1D, C1QBP, C1orf35, C8B, CAAP1, CABIN1, CACHD1, CACTIN, CACYBP, CALM3, CALU, CANX, CAPN13, CAPRIN1, CASK, CASP8AP2, CAVIN1, CAVIN4, CBFA2T3, CBLL1, CBX1, CBX2, CBX3, CBX4, CBX5, CBX8, CCAR1, CCAR2, CCDC12, CCDC137, CCDC17, CCDC47, CCDC59, CCDC71L, CCDC8, CCDC86, CCNB1, CCNK, CCNL1, CCNL2, CCNQ, CCNT1, CCNT2, CCT4, CCT5, CCT6A, CCT8, CD2BP2, CD4, CDC16, CDC27, CDC40, CDC42BPA, CDC45, CDC5L, CDC7, CDC73, CDCA2, CDCA5, CDK1, CDK10, CDK11B, CDK12, CDK13, CDK5RAP3, CDK7, CDK9, CDKAL1, CDKN2AIP, CDYL, CEBPZ, CELF1, CENPB, CENPI, CENPN, CENPQ, CENPT, CENPU, CENPV, CEP170, CEP55, CEPT1, CETN2, CETN3, CFAP20, CFAP97, CFL1, CGNL1, CHAF1B, CHAMP1, CHCHD3, CHD1, CHD2, CHD3, CHD4, CHD7, CHD8, CHD9, CHERP, CHTOP, CIRBP, CIRSR, CISD1, CISD2, CIT, CIZ1, CKAP2, CKAP2L, CKAP5, CLASP1, CLASP2, CLIC1, CLINT1, CLIP1, CLK1, CLK2, CLK3, CLK4, CLP1, CLPX, CLTC, CMAS, CMSS1, CNIH4, COA1, COIL, COMTD1, COPB2, COPG2, CORO1B, CORO1C, CORO2A, COX15, COX16, COX20, COX4I1, COX5B, COX6A1, COX6C, COX7A2, COX7A2L, COXFA4, CPSF1, CPSF2, CPSF3, CPSF4, CPSF6, CPSF7, CPT1A, CREBBP, CRNKL1, CSDE1, CSE1L, CSNK1A1, CSNK1D, CSNK2A1, CSNK2A2, CSNK2B, CSTF1, CSTF2, CSTF2T, CSTF3, CTNND1, CTR9, CUL1, CUX1, CWC15, CWC22, CWC25, CXXC1, CYC1, CYCS, DAP3, DAPK1, DAXX, DCAF13, DCAF7, DCD, DCTN1, DDB1, DDRGK1, DDX1, DDX10, DDX17, DDX18, DDX21, DDX23, DDX24, DDX27, DDX28, DDX31, DDX39A, DDX39B, DDX3X, DDX41, DDX42, DDX47, DDX49, DDX5, DDX50, DDX51, DDX52, DDX54, DDX55, DDX56, DDX6, DECR1, DEK, DEPDC1B, DGCR8, DHCR7, DHX15, DHX16, DHX30, DHX33, DHX34, DHX35, DHX36, DHX37, DHX40, DHX8, DHX9, DIDO1, DIMT1, DIS3, DKC1, DLAT, DLGAP5, DMAP1, DNAH9, DNAJA1, DNAJA2, DNAJA3, DNAJB6, DNAJC1, DNAJC10, DNAJC11, DNAJC17, DNAJC19, DNAJC8, DNAJC9, DNHD1, DNM2, DNMT1, DNMT3B, DNTTIP1, DNTTIP2, DOCK11, DOCK8, DOT1L, DPF2, DPM1, DPY30, DRG1, DROSHA, DSCAM, DUSP11, DUSP3, EBNA1BP2, ECPAS, ECT2, EED, EEF1D, EEF1G, EEF2, EFR3A, EFTUD2, EHD1, EHMT1, EHMT2, EI24, EIF2A, EIF2B4, EIF2B5, EIF2S1, EIF2S2, EIF3A, EIF3B, EIF3C, EIF3D, EIF3E, EIF3F, EIF3G, EIF3L, EIF4A1, EIF4A3, EIF4E2, EIF4G1, EIF4G2, EIF5A, EIF5B, EIF6, ELAVL1, ELOA, ELOB, ELOC, EMC1, EMC2, EMC3, EMC4, EMC7, EMC8, EMD, EMG1, ENY2, EP300, EP400, EPAS1, EPB41, EPB41L2, EPB41L5, EPC2, EPPK1, EPRS1, ERAL1, ERBIN, ERCC2, ERCC3, ERCC6L, ERH, ERI1, ERLIN2, ESCO2, ESF1, ESRRA, ESS2, ESYT1, ETFA, EWSR1, EXD2, EXO1, EXOSC1, EXOSC2, EXOSC3, EXOSC4, EXOSC5, EXOSC6, EXOSC7, EXOSC8, EXOSC9, EZH2, EZR, FADS1, FAF1, FAM111A, FAM133B, FAM162A, FAM20B, FAM78B, FANCD2, FANCI, FARP2, FARSA, FASTKD1, FAU, FBL, FBXL19, FBXO11, FBXO5, FBXW11, FCF1, FCHO1, FEN1, FERMT3, FIP1L1, FKBP8, FLNA, FLOT1, FLOT2, FMR1, FNBP4, FNDC1, FOXRED1, FRG1, FSAF1, FTSJ3, FUBP1, FUBP3, FUS, FXR1, FXR2, FYCO1, FYTTD1, G3BP1, G3BP2, GADD45GIP1, GALNT2, GAPDH, GAR1, GATA1, GATAD1, GATAD2A, GATAD2B, GBE1, GCN1, GEMIN2, GEMIN5, GFI1B, GID8, GIGYF2, GLE1, GLYCTK, GLYR1, GMPS, GNL2, GNL3, GNL3L, GOLGA2, GP1BB, GPANK1, GPATCH1, GPATCH11, GPATCH4, GPATCH8, GPBP1, GRWD1, GSE1, GTF2E2, GTF2F1, GTF2F2, GTF2H1, GTF2H3, GTF2H4, GTF2I, GTF3C1, GTF3C2, GTF3C3, GTF3C4, GTF3C5, GTF3C6, GTPBP1, GTPBP2, GTPBP4, GUF1, H1-10, H1-2, H1-5, H3-3B, H3-7, H3C12, H3C13, H4C16, HACD3, HADHA, HADHB, HAUS5, HAX1, HBS1L, HBZ, HCFC1, HDAC1, HDAC2, HDGFL2, HEATR1, HELLS, HERC2, HIC2, HIGD1A, HIGD2A, HIRA, HLTF, HMG20A, HMGA1, HMGB1, HMGB2, HMGXB4, HMMR, HNRNPA0, HNRNPA1, HNRNPA1L3, HNRNPA2B1, HNRNPA3, HNRNPAB, HNRNPC, HNRNPD, HNRNPDL, HNRNPF, HNRNPH1, HNRNPH2, HNRNPH3, HNRNPK, HNRNPL, HNRNPLL, HNRNPM, HNRNPR, HNRNPU, HNRNPUL1, HNRNPUL2, HOXB9, HP1BP3, HS2ST1, HSD17B11, HSD17B4, HSP90AA1, HSP90AB1, HSPA1B, HSPA5, HSPA8, HSPA9, HSPB1, HSPD1, HSPH1, HTATSF1, HYOU1, IARS1, ICE1, IGF2BP1, IGF2BP2, IGF2BP3, IGF2R, IGFBP3, IK, ILF2, ILF3, IMMT, IMP3, IMP4, INCENP, ING3, INIP, INO80, INO80B, INPPL1, INTS1, INTS10, INTS12, INTS13, INTS15, INTS2, INTS3, INTS4, INTS5, INTS6, INTS6L, INTS7, INTS8, IPO11, IQGAP1, IQSEC1, ISG20L2, ISY1, IWS1, JARID2, JMJD1C, KANSL1, KANSL3, KAT2A, KAT6A, KAT7, KAT8, KCNH6, KDELR2, KDM1A, KDM2A, KDM2B, KDM5B, KDM7A, KHDRBS1, KHSRP, KIAA0825, KIDINS220, KIF14, KIF18A, KIF18B, KIF1A, KIF20A, KIF20B, KIF22, KIF23, KIF2A, KIF2C, KIF4A, KIFC1, KIN, KLF16, KLF9, KMT2A, KMT2B, KMT2D, KMT2E, KNL1, KNOP1, KPNA2, KPNA4, KRI1, KRR1, KRT13, KRT14, KRT17, KRT18, KRT19, KRT38, KRT6A, KRT8, LARP1, LARP4, LARP4B, LAS1L, LBR, LDB1, LDLR, LEMD2, LEMD3, LENG8, LEO1, LETMD1, LIG3, LIN28B, LLPH, LMAN1, LMNA, LMNB1, LMNB2, LONP1, LRFN4, LRIF1, LRPPRC, LRRC27, LRRC41, LRRC59, LRWD1, LSG1, LSM11, LSM14B, LSM4, LSM6, LSM7, LUZP1, LYAR, LYN, MACO1, MACROH2A1, MAD2L1, MAGEB1, MAGI1, MAGT1, MAIP1, MAK16, MAN1A2, MAP1B, MAP4K4, MAP7, MAP7D3, MARK2, MARK3, MARS1, MATR3, MAZ, MBD1, MBD2, MBD3, MBD4, MBOAT7, MBTD1, MCCC1, MCCC2, MCM10, MCM2, MCM3, MCM3AP, MCM4, MCM5, MCM6, MCM7, MCRS1, MCU, MDC1, MDN1, MEAF6, MED1, MED10, MED12, MED13, MED14, MED15, MED17, MED19, MED20, MED23, MED24, MED4, MELK, MEN1, MEPCE, METAP1, METAP2, METTL17, MFAP1, MGA, MGST2, MGST3, MICOS13, MIDEAS, MIS18BP1, MKI67, MKRN2, MLEC, MLF2, MLH1, MLLT1, MLLT10, MMGT1, MNS1, MOGS, MORC2, MORC3, MPC2, MPG, MPHOSPH10, MPHOSPH6, MPHOSPH8, MPP1, MRE11, MRGBP, MRM3, MRPL13, MRPL14, MRPL15, MRPL16, MRPL17, MRPL19, MRPL22, MRPL24, MRPL27, MRPL28, MRPL34, MRPL39, MRPL4, MRPL40, MRPL41, MRPL47, MRPL48, MRPL49, MRPL50, MRPL55, MRPL9, MRPS10, MRPS14, MRPS15, MRPS16, MRPS17, MRPS18A, MRPS18B, MRPS2, MRPS21, MRPS22, MRPS23, MRPS24, MRPS25, MRPS27, MRPS28, MRPS30, MRPS31, MRPS33, MRPS34, MRPS35, MRPS5, MRPS6, MRPS7, MRPS9, MRS2, MRTO4, MSH2, MSH3, MSH6, MSI2, MSL1, MSN, MT-CO2, MT-ND2, MT-ND4, MTA1, MTA2, MTCH2, MTDH, MTF2, MTFP1, MTPAP, MTREX, MTX1, MTX2, MUC5AC, MUC5B, MUS81, MYBBP1A, MYBL2, MYC, MYCBP2, MYH10, MYH16, MYH2, MYH9, MYL4, MYO15A, MYO18A, MYO19, MYO1C, MYO1D, N4BP3, NABP1, NABP2, NAT10, NBAS, NBN, NCAPD3, NCAPG, NCAPG2, NCAPH, NCBP1, NCBP2, NCBP3, NCLN, NCOA5, NCOR1, NDUFA1, NDUFA10, NDUFA12, NDUFA13, NDUFA2, NDUFA5, NDUFA6, NDUFA7, NDUFA8, NDUFB1, NDUFB10, NDUFB11, NDUFB5, NDUFB6, NDUFB7, NDUFB9, NDUFC2, NDUFS1, NDUFS2, NDUFS3, NDUFS4, NDUFS5, NDUFS6, NDUFS7, NDUFS8, NDUFV1, NDUFV2, NEDD8, NEK5, NELFB, NELFE, NES, NET1, NFATC2, NFX1, NFYC, NGDN, NHP2, NIFK, NIPBL, NIPSNAP1, NIPSNAP2, NKAP, NKAPD1, NKRF, NKTR, NME4, NMNAT1, NNT, NOC2L, NOC3L, NOC4L, NOL10, NOL11, NOL12, NOL6, NOL7, NOL8, NOL9, NOLC1, NOM1, NONO, NOP10, NOP14, NOP16, NOP2, NOP53, NOP56, NOP58, NOP9, NOSIP, NOVA1, NPM1, NR2F2, NRDE2, NRF1, NSA2, NSD2, NSD3, NSMCE2, NSMCE3, NSMCE4A, NSRP1, NSUN4, NSUN5, NTHL1, NUCLEOLIN, NUDT21, NUFIP2, NUMA1, NUMB, NUP107, NUP133, NUP153, NUP160, NUP188, NUP205, NUP210, NUP214, NUP35, NUP42, NUP50, NUP54, NUP58, NUP62, NUP85, NUP88, NUP93, NUP98, NUSAP1, NVL, NXF1, NXF2B, NXT1, NXT2, OAS3, OBSL1, OCIAD1, OGT, ORC1, ORC2, ORC3, ORC5, OSBPL3, OSBPL8, OTUD4, OXA1L, P3H1, PA2G4, PABPC1, PABPC4, PABPN1, PAF1, PAK1, PAK1IP1, PAPLN, PARN, PARP1, PARP12, PAXBP1, PAXIP1, PBRM1, PBXIP1, PC, PCBP1, PCBP2, PCCA, PCCB, PCF11, PCGF1, PCID2, PCNP, PDCD11, PDCD6, PDCD7, PDIA3, PDS5A, PDS5B, PELO, PELP1, PES1, PFKL, PGAM5, PGRMC1, PHB1, PHB2, PHC2, PHF10, PHF14, PHF19, PHF20L1, PHF3, PHF5A, PHF6, PHF8, PHGDH, PHRF1, PI4KA, PIAS1, PICALM, PIGT, PIGU, PIMREG, PINX1, PIP5K1A, PKMYT1, PKN3, PKP3, PLD1, PLD6, PLEC, PLK1, PLRG1, PML, PNISR, PNKP, PNN, PNO1, POGZ, POLD1, POLDIP3, POLE, POLR1A, POLR1B, POLR1C, POLR1D, POLR1E, POLR1F, POLR1G, POLR2A, POLR2B, POLR2C, POLR2D, POLR2E, POLR2F, POLR2H, POLR2I, POLR2K, POLR2L, POLR3B, POLRMT, POM121C, POP1, POP4, POR, PPAN, PPFIA3, PPHLN1, PPIA, PPIE, PPIG, PPIH, PPIL1, PPIL2, PPIL3, PPIL4, PPP1CA, PPP1CB, PPP1CC, PPP1R10, PPP1R12A, PPWD1, PQBP1, PRAME, PRC1, PRDM2, PRDX1, PREB, PRKDC, PRMT1, PRP4K, PRPF19, PRPF3, PRPF31, PRPF38A, PRPF38B, PRPF4, PRPF6, PRPF8, PRR3, PRRC2A, PRRC2C, PSIP1, PSMC2, PSMC3, PSMC4, PSMC6, PSMD2, PSPC1, PSRC1, PTBP1, PTBP3, PTCD3, PTDSS2, PTPN1, PUF60, PUM3, PURA, PURB, PWP1, PWP2, PWWP2A, PXMP4, PYCR1, PYCR2, QARS1, QKI, QPCTL, QSER1, RAB1B, RAB5IF, RACK1, RAD50, RAE1, RAI1, RALY, RAN, RANBP1, RANBP2, RANGAP1, RAVER1, RBBP4, RBBP5, RBBP6, RBBP7, RBM10, RBM12B, RBM14, RBM15, RBM15B, RBM17, RBM18, RBM19, RBM22, RBM23, RBM26, RBM27, RBM28, RBM3, RBM33, RBM34, RBM4, RBM42, RBM45, RBM5, RBM6, RBM7, RBM8A, RBMX, RBMX2, RBMXL1, RBPJ, RCC1, RCL1, RCN2, RCOR1, RDH13, RECQL, RECQL5, RER1, REXO1, REXO4, RFC1, RFC2, RFC3, RFC4, RFC5, RHOT2, RIF1, RING1, RIOK2, RIOX1, RLF, RMDN3, RMI1, RMND1, RMP64, RNASE4, RNF123, RNF168, RNF169, RNF2, RNMT, RNPC3, RNPS1, RP9, RPA1, RPA3, RPF1, RPF2, RPL10, RPL10A, RPL11, RPL12, RPL13, RPL14, RPL15, RPL17, RPL18, RPL18A, RPL19, RPL21, RPL22, RPL23, RPL23A, RPL24, RPL27, RPL27A, RPL29, RPL3, RPL30, RPL31, RPL32, RPL34, RPL35, RPL35A, RPL36, RPL37A, RPL38, RPL4, RPL5, RPL6, RPL7, RPL7A, RPL7L1, RPL8, RPLP0, RPLP1, RPLP2, RPN1, RPN2, RPP30, RPP38, RPRD1B, RPRD2, RPS10, RPS11, RPS12, RPS13, RPS14, RPS15, RPS15A, RPS16, RPS17, RPS18, RPS19, RPS19BP1, RPS2, RPS20, RPS21, RPS23, RPS24, RPS25, RPS26, RPS27, RPS27L, RPS28, RPS3, RPS3A, RPS4X, RPS5, RPS6, RPS7, RPS8, RPS9, RPSA, RPUSD4, RRBP1, RREB1, RRP1, RRP12, RRP15, RRP1B, RRP36, RRP7A, RRP8, RRP9, RRS1, RSBN1, RSBN1L, RSL1D1, RSL24D1, RSPH3, RSRP1, RTCB, RTRAF, RUNX1, RUVBL1, RUVBL2, RYBP, S100A8, S100PBP, SACS, SAFB, SAFB2, SAP130, SAP18, SARNP, SART3, SATB2, SBNO1, SCAF1, SCAF11, SCAF4, SCAF8, SCD, SCML2, SCRIB, SDAD1, SDCBP, SDE2, SEC11A, SEC13, SEC22B, SEC24C, SEC31A, SEC61A1, SEC61B, SEC63, SEL1L, SENP1, SENP2, SENP3, SEPTIN11, SEPTIN2, SEPTIN5, SEPTIN7, SEPTIN9, SERBP1, SERPINB8, SERPIND1, SERPINH1, SETD1A, SETD1B, SETD2, SETX, SF1, SF3A1, SF3A2, SF3A3, SF3B1, SF3B2, SF3B3, SF3B4, SF3B5, SF3B6, SFPQ, SFSWAP, SFXN1, SFXN4, SGF29, SGO1, SGO2, SGSM1, SHPRH, SIN3A, SINHCAF, SIPA1, SIRT7, SKI, SKIC8, SKP1, SKP2, SLAIN2, SLC16A1, SLC17A1, SLC1A5, SLC25A1, SLC25A10, SLC25A11, SLC25A12, SLC25A13, SLC25A19, SLC25A20, SLC25A21, SLC25A22, SLC25A24, SLC25A3, SLC25A32, SLC25A34, SLC25A4, SLC25A40, SLC25A5, SLC25A6, SLC27A2, SLC29A1, SLC2A1, SLC30A7, SLC35B2, SLC39A7, SLC3A2, SLC43A3, SLC4A1AP, SLC4A7, SLC7A5, SLF2, SLIRP, SLTM, SLU7, SLX9, SMAD4, SMARCA2, SMARCA4, SMARCA5, SMARCAD1, SMARCAL1, SMARCB1, SMARCC1, SMARCC2, SMARCD1, SMARCD2, SMARCE1, SMC1A, SMC2, SMC3, SMC4, SMC5, SMCHD1, SMDT1, SMG6, SMN2, SMNDC1, SMPD4, SMU1, SND1, SNIP1, SNRNP200, SNRNP35, SNRNP40, SNRNP48, SNRNP70, SNRPA, SNRPA1, SNRPB, SNRPB2, SNRPC, SNRPD1, SNRPD2, SNRPD3, SNRPE, SNRPF, SNU13, SNW1, SNX9, SOAT1, SON, SP100, SP110, SPATS2, SPC24, SPCS1, SPCS2, SPCS3, SPECC1L, SPEF2, SPEN, SPOP, SPOUT1, SPTA1, SPTBN1, SPTY2D1, SQSTM1, SRBD1, SRCAP, SREK1, SREK1IP1, SRP14, SRP68, SRP72, SRP9, SRPK1, SRPK2, SRPRA, SRPRB, SRRM1, SRRM2, SRRT, SRSF1, SRSF10, SRSF11, SRSF2, SRSF3, SRSF4, SRSF5, SRSF6, SRSF7, SRSF8, SRSF9, SSB, SSR1, SSR3, SSR4, SSRP1, SSX1, SSX5, STAG2, STAU1, STEEP1, STING1, STOM, STOML2, STON2, STRBP, STT3A, STT3B, SUB1, SUGP1, SUGP2, SUN1, SUN2, SUPT16H, SUPT20H, SUPT3H, SUPT5H, SUPT6H, SURF6, SUZ12, SYF2, SYMPK, SYNCRIP, SYNE2, TADA2B, TADA3, TAF10, TAF15, TAF2, TAF3, TAF5, TAF6L, TAF8, TARDBP, TASOR, TASOR2, TBC1D10B, TBL2, TBL3, TBP, TCEA1, TCERG1, TCF12, TCF20, TCOF1, TCP1, TDRD15, TECR, TEFM, TELO2, TENT2, TENT4B, TERF2, TERF2IP, TEX10, TFAM, TFB1M, TFB2M, TFCP2, TFIP11, TFRC, TGS1, THAP11, THOC1, THOC2, THOC5, THOC6, THOC7, THRAP3, TIA1, TIAL1, TIMM13, TIMM21, TIMM23, TIMM29, TIMM50, TIMMDC1, TJP1, TJP2, TLR7, TM9SF3, TMC5, TMCO1, TMED10, TMED4, TMED9, TMEM126A, TMEM14B, TMEM201, TMEM205, TMEM209, TMEM214, TMEM33, TMEM43, TMEM97, TMPO, TNC, TNIK, TOE1, TOMM20, TOMM22, TOMM40, TOMM40L, TOMM5, TOMM7, TONSL, TOP1, TOP2A, TOP2B, TOP3A, TOP3B, TOPORS, TOR1AIP1, TOR4A, TOX4, TP53BP1, TPR, TPRN, TPX2, TRA2B, TRAM1, TRAPPC9, TRIM25, TRIM27, TRIM28, TRIM41, TRIM56, TRIP12, TRIP4, TRIR, TRMT10C, TRMT1L, TRMT2A, TROAP, TRRAP, TSLIG3A, TSLIG3B, TSPYL5, TSR1, TTC14, TTF2, TUBA4A, TUBAL3, TUBB, TUBB4B, TUBB6, TUFM, TUT7, TXNIP, TXNL4A, TXNRD2, U2AF1, U2AF2, U2SURP, UAP1, UBAP2L, UBE2G2, UBE2S, UBL5, UBN1, UBP1, UBR5, UBTF, UFL1, UHRF1, UHRF2, UNC80, UPF1, UPF2, UQCC5, UQCR10, UQCR11, UQCRC1, UQCRC2, UQCRFS1, UQCRQ, URB1, URB2, USP10, USP3, USP36, USP39, USP42, USP7, UTP11, UTP14A, UTP15, UTP18, UTP25, UTP3, UTP4, UTP6, VAPA, VAPB, VARS1, VCP, VDAC1, VDAC2, VDAC3, VIM, VIRMA, VPS18, VPS72, VRK1, VRK2, VRK3, WAC, WAPL, WARS1, WASF1, WBP11, WDFY3, WDR12, WDR18, WDR3, WDR33, WDR36, WDR43, WDR46, WDR5, WDR74, WDR75, WDR76, WDR82, WDR83, WDR89, WIZ, WRAP53, WRN, WTAP, XAB2, XPC, XPO5, XPR1, XRCC1, XRCC5, XRCC6, XRN2, YARS1, YBX1, YBX3, YEATS4, YJU2B, YLPM1, YME1L1, YTHDC1, YTHDF1, YTHDF2, YWHAZ, YY1, ZBTB1, ZBTB11, ZC3H11A, ZC3H13, ZC3H18, ZC3H4, ZC3H8, ZC3HAV1, ZCCHC17, ZCCHC3, ZCCHC4, ZCCHC9, ZFC3H1, ZFR, ZGPAT, ZGRF1, ZHX1, ZMAT2, ZMAT5, ZMPSTE24, ZMYM3, ZMYM4, ZMYND8, ZNF106, ZNF207, ZNF217, ZNF24, ZNF280A, ZNF280C, ZNF281, ZNF316, ZNF318, ZNF326, ZNF350, ZNF407, ZNF451, ZNF496, ZNF507, ZNF512, ZNF512B, ZNF592, ZNF609, ZNF622, ZNF629, ZNF638, ZNF644, ZNF668, ZNF687, ZNF768, ZNF787, ZNF800, ZNF804A, ZNF830, ZNF831, ZRANB2, ZRSR2
